Paper: PMC12657350
Gene lists read by software from the paper's tables and supplementary files (Rummagene). Names were converted to human gene symbols, whatever the organism studied; row order is not kept.

Column: fphar-16-1673962.nxml-TABLE_2-Name
Genes (10): AKT1 AR CDK2 EGFR EZH2 GSK3B HDAC1 MAPK14 NR3C1 PTGS2
